Source: Rummagene, which extracts columns of genes from supplementary tables. Genes are given as human symbols even where the study used another organism, and not in the table's order.

Genes (15): ZXDB, DNMT3B, RTL6, MPPED1, PABPC1L2A, ZMYM3, TMEM191B, GLRA2, PANX2, STK26, DGCR2, ZCCHC3, PAK3, KLHL22, MCAT
Column: elife-70779-fig8-data2.xlsx-Raw_enrichment_results-Unnamed_2988
Caption: of the adjusted p-value of each term. See also Figure 8—source data 1 and **Figure 8—source data 2**  Enrichment results of the genes in the consensus module (colored ‘turquoise’)

Genes (17): TTLL12, NONO, RAB9B, CLTRN, NAP1L2, DCX, PI4KA, NUP50, DENND6B, CLTCL1, DGCR6, DDX3Y, NRSN2, HS6ST2, NECAB3, SULT4A1, ARHGEF9
Column: elife-70779-fig8-data2.xlsx-Raw_enrichment_results-Unnamed_2989
Caption: of the adjusted p-value of each term. See also Figure 8—source data 1 and **Figure 8—source data 2**  Enrichment results of the genes in the consensus module (colored ‘turquoise’)

Genes (17): DGCR2, TRIB3, PPP6R2, NHSL2, SEPTIN5, UTY, TRPC5, ZCCHC18, AP1S2, PNPLA5, SLC16A2, MPPED1, GPC3, AMER1, SIRAL2, MAP1LC3A, SERPIND1
Column: elife-70779-fig8-data2.xlsx-Raw_enrichment_results-Unnamed_2990
Caption: of the adjusted p-value of each term. See also Figure 8—source data 1 and **Figure 8—source data 2**  Enrichment results of the genes in the consensus module (colored ‘turquoise’)

Genes (18): HPRT1, PNPLA3, HTR2C, GTSE1, SYAP1, RLIM, RTL5, RADX, CSNK2A1, SULT4A1, PWWP3B, GGT7, CLTCL1, SBF1, SNAP29, GNB1L, ASB12, TMSB4Y
Column: elife-70779-fig8-data2.xlsx-Raw_enrichment_results-Unnamed_2991
Caption: of the adjusted p-value of each term. See also Figure 8—source data 1 and **Figure 8—source data 2**  Enrichment results of the genes in the consensus module (colored ‘turquoise’)

Genes (18): SEPTIN5, CERK, PNPLA5, KDM5D, RTL10, PABIR2, MAPK8IP2, RBBP7, CITED1, RADX, NEXMIF, SAMM50, P2RX6, SRXN1, ZC4H2, RNF128, GSS, KLHL13
Column: elife-70779-fig8-data2.xlsx-Raw_enrichment_results-Unnamed_2992
Caption: of the adjusted p-value of each term. See also Figure 8—source data 1 and **Figure 8—source data 2**  Enrichment results of the genes in the consensus module (colored ‘turquoise’)

Genes (17): SHANK3, SCRT2, PNPLA3, SLC7A4, PABPC1L2B, RNF128, MMP24OS, REPS2, PARVB, TBC1D22A, WDR44, ARVCF, GNB1L, ZC3H12B, RTL8B, TBC1D8B, ZDHHC15
Column: elife-70779-fig8-data2.xlsx-Raw_enrichment_results-Unnamed_2993
Caption: of the adjusted p-value of each term. See also Figure 8—source data 1 and **Figure 8—source data 2**  Enrichment results of the genes in the consensus module (colored ‘turquoise’)

Genes (18): TANGO2, MAGEE2, PABPC1L2A, SHISAL1, TBC1D8B, RTL8C, PRPS1, ACR, ZCCHC12, FRMPD3, AR, RTL10, TAFA5, TMEM191C, MMP24, FAM110A, NHS, SAMM50
Column: elife-70779-fig8-data2.xlsx-Raw_enrichment_results-Unnamed_2994
Caption: of the adjusted p-value of each term. See also Figure 8—source data 1 and **Figure 8—source data 2**  Enrichment results of the genes in the consensus module (colored ‘turquoise’)

Genes (17): CHIC1, CCDC188, PARVB, ALG12, ARVCF, PJA1, RAI2, PLCXD1, PRPS1, PGRMC1, SMIM10L2B, UBE2L3, TSC22D3, RTL6, RSPO4, UQCC1, MAGEE1
Column: elife-70779-fig8-data2.xlsx-Raw_enrichment_results-Unnamed_2995
Caption: of the adjusted p-value of each term. See also Figure 8—source data 1 and **Figure 8—source data 2**  Enrichment results of the genes in the consensus module (colored ‘turquoise’)

Genes (17): NALF2, TANGO2, STEEP1, ATRX, SHISAL1, TMEM74B, TSC22D3, SCML2, ACSL4, SMIM10L2A, MOV10L1, YPEL1, NUP50, SPAG4, RTN4R, SLC16A2, ASMTL
Column: elife-70779-fig8-data2.xlsx-Raw_enrichment_results-Unnamed_2996
Caption: of the adjusted p-value of each term. See also Figure 8—source data 1 and **Figure 8—source data 2**  Enrichment results of the genes in the consensus module (colored ‘turquoise’)

Genes (17): SLC9A6, CCDC188, PGK1, SIRAL2, C20orf202, PANX2, MAPK1, RTL6, DLG3, NKRF, NEXMIF, ACSL4, RBM12, ASMT, CDKL5, PAK3, ZNF74
Column: elife-70779-fig8-data2.xlsx-Raw_enrichment_results-Unnamed_2997
Caption: of the adjusted p-value of each term. See also Figure 8—source data 1 and **Figure 8—source data 2**  Enrichment results of the genes in the consensus module (colored ‘turquoise’)

Genes (18): SNPH, ZMYM3, FGF13, RTL9, SEPTIN6, SCARF2, PAK3, ARSL, PHF20, PPM1F, ZDHHC15, RS1, GTSE1, NUP50, DENND6B, RPS6KA6, RTN4R, TRPC5
Column: elife-70779-fig8-data2.xlsx-Raw_enrichment_results-Unnamed_2998
Caption: of the adjusted p-value of each term. See also Figure 8—source data 1 and **Figure 8—source data 2**  Enrichment results of the genes in the consensus module (colored ‘turquoise’)

Genes (18): ZNF280B, NONO, CERK, SIRAL2, UPF3B, SBF1, HTR2C, PPEF1, ARSF, PAK3, KLHL22, FKBP1A, MAGEE1, LDOC1, TRPC5, HDX, EPB41L1, ZNF74
Column: elife-70779-fig8-data2.xlsx-Raw_enrichment_results-Unnamed_2999
Caption: of the adjusted p-value of each term. See also Figure 8—source data 1 and **Figure 8—source data 2**  Enrichment results of the genes in the consensus module (colored ‘turquoise’)

Genes (18): PI4KA, RSPH14, NLGN4X, MAPK8IP2, RNF113A, SIRPB1, PDHA1, MAGEC3, ATRX, KLHL13, GTSE1, APOOL, DLGAP4, TBC1D22A, NHSL2, HTR2C, SCARF2, TRPC5
Column: elife-70779-fig8-data2.xlsx-Raw_enrichment_results-Unnamed_3000
Caption: of the adjusted p-value of each term. See also Figure 8—source data 1 and **Figure 8—source data 2**  Enrichment results of the genes in the consensus module (colored ‘turquoise’)

Genes (18): SERPIND1, WDR44, KLHL13, HTR2C, SLITRK4, RHOXF1, SIRPA, CERK, STS, GNAZ, SHANK3, KLHL22, NDRG3, TAFA5, ZNF711, RTL5, PGK1, SH3KBP1
Column: elife-70779-fig8-data2.xlsx-Raw_enrichment_results-Unnamed_3001
Caption: of the adjusted p-value of each term. See also Figure 8—source data 1 and **Figure 8—source data 2**  Enrichment results of the genes in the consensus module (colored ‘turquoise’)

Genes (18): PI4KA, CITED1, ALG12, ACR, BCR, WDR44, SHROOM2, CHM, RPS6KA6, DSN1, IL13RA2, TBC1D22A, TMEM255A, SNAP29, PDYN, AFF2, MAP7D2, ZCCHC12
Column: elife-70779-fig8-data2.xlsx-Raw_enrichment_results-Unnamed_3002
Caption: of the adjusted p-value of each term. See also Figure 8—source data 1 and **Figure 8—source data 2**  Enrichment results of the genes in the consensus module (colored ‘turquoise’)

Genes (18): SERPIND1, TAFA5, DRICH1, KLHL13, PABPC1L2B, IDS, CLCN4, STK35, EIF1AX, MOV10L1, ZCCHC12, P2RX6, PGRMC1, SRC, PLCXD1, HDX, NAP1L3, C1GALT1C1
Column: elife-70779-fig8-data2.xlsx-Raw_enrichment_results-Unnamed_3003
Caption: of the adjusted p-value of each term. See also Figure 8—source data 1 and **Figure 8—source data 2**  Enrichment results of the genes in the consensus module (colored ‘turquoise’)

Genes (18): STEEP1, VPREB3, PABPC1L2A, ASMTL, SLC7A4, HCCS, CNKSR2, BLCAP, ALG12, PANX2, GRIA3, SNAP29, PGRMC1, TMC2, WDR44, FAM133A, TMEM185A, ZNF711
Column: elife-70779-fig8-data2.xlsx-Raw_enrichment_results-Unnamed_3004
Caption: of the adjusted p-value of each term. See also Figure 8—source data 1 and **Figure 8—source data 2**  Enrichment results of the genes in the consensus module (colored ‘turquoise’)

Genes (17): MSL3, SLC2A11, ZCCHC12, NAP1L3, NNAT, XIAP, ASMT, NKRF, HSFX1, TMEM191C, KLHL34, NOP56, MOV10L1, NAP1L2, P2RX6, DENND6B, DIAPH2
Column: elife-70779-fig8-data2.xlsx-Raw_enrichment_results-Unnamed_3005
Caption: of the adjusted p-value of each term. See also Figure 8—source data 1 and **Figure 8—source data 2**  Enrichment results of the genes in the consensus module (colored ‘turquoise’)

Genes (17): CHIC1, UBE2L3, FAM133A, PANX2, FRMPD4, CABIN1, DCAF12L2, PGRMC1, PCDH19, SLC7A4, MAMLD1, ARSL, VSTM2L, PTPRA, SEPTIN6, SMPX, PPP6R2
Column: elife-70779-fig8-data2.xlsx-Raw_enrichment_results-Unnamed_3006
Caption: of the adjusted p-value of each term. See also Figure 8—source data 1 and **Figure 8—source data 2**  Enrichment results of the genes in the consensus module (colored ‘turquoise’)

Genes (17): TTI1, CD99L2, SBF1, TMEM191C, DIAPH2, GNRH2, UPF3B, DENND6B, SMARCA1, YPEL1, ADORA2A, CSTF2, STEEP1, NLGN4X, MBTPS2, PRPS2, SLC16A2
Column: elife-70779-fig8-data2.xlsx-Raw_enrichment_results-Unnamed_3007
Caption: of the adjusted p-value of each term. See also Figure 8—source data 1 and **Figure 8—source data 2**  Enrichment results of the genes in the consensus module (colored ‘turquoise’)

Genes (17): UBE2L3, UPB1, TRMT2B, PTCHD1, PRRG3, MAPK1, AVP, TRAPPC2, RLIM, RNF113A, PPP6R2, NKRF, OCRL, PCDH19, SLC32A1, STS, MAPK8IP2
Column: elife-70779-fig8-data2.xlsx-Raw_enrichment_results-Unnamed_3008
Caption: of the adjusted p-value of each term. See also Figure 8—source data 1 and **Figure 8—source data 2**  Enrichment results of the genes in the consensus module (colored ‘turquoise’)

Genes (18): SHANK3, SBF1, GLRA2, PPM1F, UBOX5, GABRQ, NEXMIF, TMEM255A, CSTF2, XPNPEP2, SHROOM2, ACTR5, SEPTIN6, YPEL1, TMEM35A, ACOT9, RHOXF1, SGSM1
Column: elife-70779-fig8-data2.xlsx-Raw_enrichment_results-Unnamed_3009
Caption: of the adjusted p-value of each term. See also Figure 8—source data 1 and **Figure 8—source data 2**  Enrichment results of the genes in the consensus module (colored ‘turquoise’)

Genes (18): ZNF280B, DRP2, PPP1R16B, UPF3B, NSDHL, ACR, UTP14A, TRMT2B, MAPK8IP2, MAPK1, AP1S2, GRK3, TMEM255A, EIF2S3, HCCS, ZDHHC15, FASTKD5, C1GALT1C1
Column: elife-70779-fig8-data2.xlsx-Raw_enrichment_results-Unnamed_3010
Caption: of the adjusted p-value of each term. See also Figure 8—source data 1 and **Figure 8—source data 2**  Enrichment results of the genes in the consensus module (colored ‘turquoise’)

Genes (18): SACK1D, PLCXD1, SEZ6L, C1GALT1C1, GRIA3, PPM1F, SLC25A14, MSL3, TIMM8A, PDK3, MAGEE2, PNMA3, LZTS3, RSPH14, RNF113A, TMEM35A, SHANK3, SYAP1
Column: elife-70779-fig8-data2.xlsx-Raw_enrichment_results-Unnamed_3011
Caption: of the adjusted p-value of each term. See also Figure 8—source data 1 and **Figure 8—source data 2**  Enrichment results of the genes in the consensus module (colored ‘turquoise’)

Genes (18): FRMPD4, TOP1, LANCL3, DDRGK1, MAGEE1, ASMTL, ASPHD2, GRIA3, ACR, RHOXF1, ARHGAP36, GNAZ, ZNF280B, PNMA6A, XIAP, TIMM8A, RBBP7, GLA
Column: elife-70779-fig8-data2.xlsx-Raw_enrichment_results-Unnamed_3012
Caption: of the adjusted p-value of each term. See also Figure 8—source data 1 and **Figure 8—source data 2**  Enrichment results of the genes in the consensus module (colored ‘turquoise’)

Genes (18): PLCXD1, PNMA6F, TMEM255A, REPS2, ASMT, PTPRT, RSPH14, ATRX, GLA, XIAP, BCR, DNAAF9, HPS4, DCAF12L2, PRPS2, ARMCX1, STK26, XK
Column: elife-70779-fig8-data2.xlsx-Raw_enrichment_results-Unnamed_3013
Caption: of the adjusted p-value of each term. See also Figure 8—source data 1 and **Figure 8—source data 2**  Enrichment results of the genes in the consensus module (colored ‘turquoise’)

Genes (18): HS6ST2, GNAZ, DCAF12L2, ARSL, DRICH1, PGK1, NHS, ASMTL, MN1, ARMCX1, ZFP92, ARMCX2, SRSF6, DYNLT3, SMARCA1, C1GALT1C1, TRAPPC2, ATRN
Column: elife-70779-fig8-data2.xlsx-Raw_enrichment_results-Unnamed_3014
Caption: of the adjusted p-value of each term. See also Figure 8—source data 1 and **Figure 8—source data 2**  Enrichment results of the genes in the consensus module (colored ‘turquoise’)

Genes (18): VPREB3, BCR, ADISSP, ASMT, GPC3, BEX5, OCRL, ARMCX3, PITPNB, ATP2B3, GRIA3, SMARCA1, RAI2, L3MBTL1, RPS6KA6, TSPAN7, AP1S2, ARSF
Column: elife-70779-fig8-data2.xlsx-Raw_enrichment_results-Unnamed_3015
Caption: of the adjusted p-value of each term. See also Figure 8—source data 1 and **Figure 8—source data 2**  Enrichment results of the genes in the consensus module (colored ‘turquoise’)

Genes (18): XIAP, GPRASP1, OCRL, PNCK, UTP14A, HDX, STS, SLC2A11, CDC25B, DRICH1, XBP1, ATP6AP2, SCML2, HPRT1, TOX2, ARSF, ARMCX2, SYAP1
Column: elife-70779-fig8-data2.xlsx-Raw_enrichment_results-Unnamed_3016
Caption: of the adjusted p-value of each term. See also Figure 8—source data 1 and **Figure 8—source data 2**  Enrichment results of the genes in the consensus module (colored ‘turquoise’)

Genes (18): RBBP7, AP5S1, SLC25A14, CDKL5, KREMEN1, PABIR2, BEX5, NLGN4X, GDAP1L1, APOOL, CASK, SHROOM2, XPNPEP2, CABIN1, DCAF12L2, SLC2A11, GPRASP2, PDZD4
Column: elife-70779-fig8-data2.xlsx-Raw_enrichment_results-Unnamed_3017
Caption: of the adjusted p-value of each term. See also Figure 8—source data 1 and **Figure 8—source data 2**  Enrichment results of the genes in the consensus module (colored ‘turquoise’)

Genes (18): HCCS, ZNF711, RS1, SMARCA1, FITM2, RTL8B, RASL10A, TMSB15A, STS, L1CAM, CABIN1, PANK2, UTP14A, ADORA2A, GPRASP3, REPS2, KRABD4, ARHGAP36
Column: elife-70779-fig8-data2.xlsx-Raw_enrichment_results-Unnamed_3018
Caption: of the adjusted p-value of each term. See also Figure 8—source data 1 and **Figure 8—source data 2**  Enrichment results of the genes in the consensus module (colored ‘turquoise’)

Genes (18): CHM, SLC25A14, TTPAL, ADORA2A, DNASE1L1, SLC9A7, RTL8C, SHROOM2, PDHA1, OCRL, NHS, UPB1, GPRASP1, RNF24, AP1B1, STK26, BEX1, MSL3
Column: elife-70779-fig8-data2.xlsx-Raw_enrichment_results-Unnamed_3019
Caption: of the adjusted p-value of each term. See also Figure 8—source data 1 and **Figure 8—source data 2**  Enrichment results of the genes in the consensus module (colored ‘turquoise’)

Genes (18): FRMPD4, SH3KBP1, ADRA1D, HS6ST2, SMIM10L2B, ARHGAP36, RAI2, NAP1L3, UPB1, CDK16, NEFH, GPRASP2, SGSM1, UTP14A, CLCN4, SERINC3, ATP6AP1, RAB40A
Column: elife-70779-fig8-data2.xlsx-Raw_enrichment_results-Unnamed_3020
Caption: of the adjusted p-value of each term. See also Figure 8—source data 1 and **Figure 8—source data 2**  Enrichment results of the genes in the consensus module (colored ‘turquoise’)

Genes (18): NIPSNAP1, PRNP, SCML2, ARHGAP36, SMIM10L2A, GRK3, PRPS2, SGSM1, MAP7D2, GPC3, USP11, HCCS, PKIG, STK26, TCEAL1, FAM133A, GDI1, GPRASP3
Column: elife-70779-fig8-data2.xlsx-Raw_enrichment_results-Unnamed_3021
Caption: of the adjusted p-value of each term. See also Figure 8—source data 1 and **Figure 8—source data 2**  Enrichment results of the genes in the consensus module (colored ‘turquoise’)

Genes (17): ZNF41, TRAPPC2, DIAPH2, BEX1, STK26, EIF1AX, SLC9A6, HPRT1, SLC23A2, SEZ6L, NF2, CDKL5, HS6ST2, MSL3, GRK3, KCNK15, UBL4A
Column: elife-70779-fig8-data2.xlsx-Raw_enrichment_results-Unnamed_3022
Caption: of the adjusted p-value of each term. See also Figure 8—source data 1 and **Figure 8—source data 2**  Enrichment results of the genes in the consensus module (colored ‘turquoise’)

Genes (18): RIMS4, FRMPD4, GPC3, CDS2, PABIR2, G6PD, RAB9B, GLRA2, SEZ6L, SYN1, FHL1, CABP7, ASPHD2, CNKSR2, PPEF1, PCDH19, TCEAL1, HS6ST2
Column: elife-70779-fig8-data2.xlsx-Raw_enrichment_results-Unnamed_3023
Caption: of the adjusted p-value of each term. See also Figure 8—source data 1 and **Figure 8—source data 2**  Enrichment results of the genes in the consensus module (colored ‘turquoise’)

Genes (17): PRPS2, IKBKG, ELK1, CCDC157, HPRT1, ZCCHC18, YWHAB, HPS4, CHGB, FGF13, KLHL34, AP1S2, PDHA1, RTL8B, ASPHD2, GPC3, CSTF2
Column: elife-70779-fig8-data2.xlsx-Raw_enrichment_results-Unnamed_3024
Caption: of the adjusted p-value of each term. See also Figure 8—source data 1 and **Figure 8—source data 2**  Enrichment results of the genes in the consensus module (colored ‘turquoise’)

Genes (18): MN1, TRMT2B, LDOC1, RTL8C, MBTPS2, SYAP1, TOMM34, PWWP3B, HPS4, HPRT1, ZNF630, SH3KBP1, TRMT6, RNF215, RAB9B, TRAPPC2, DKC1, PABIR2
Column: elife-70779-fig8-data2.xlsx-Raw_enrichment_results-Unnamed_3025
Caption: of the adjusted p-value of each term. See also Figure 8—source data 1 and **Figure 8—source data 2**  Enrichment results of the genes in the consensus module (colored ‘turquoise’)

Genes (18): SMIM10L2B, MN1, MPP1, PTCHD1, GLRA2, RBBP7, ZCCHC18, FTSJ1, PITPNB, LRRN4, RNF128, PABIR2, SEC14L4, KCNS1, RTL8B, TMEM35A, MAGEC3, MAP7D2
Column: elife-70779-fig8-data2.xlsx-Raw_enrichment_results-Unnamed_3026
Caption: of the adjusted p-value of each term. See also Figure 8—source data 1 and **Figure 8—source data 2**  Enrichment results of the genes in the consensus module (colored ‘turquoise’)

Genes (18): BRCC3, SLITRK4, TIMM8A, BMP2, CLTRN, XBP1, PWWP3B, SMIM10L2A, PORCN, SEC14L6, RTL8B, REPS2, PITPNB, ACOT9, EIF1AX, RTL8C, TBC1D8B, SYS1
Column: elife-70779-fig8-data2.xlsx-Raw_enrichment_results-Unnamed_3027
Caption: of the adjusted p-value of each term. See also Figure 8—source data 1 and **Figure 8—source data 2**  Enrichment results of the genes in the consensus module (colored ‘turquoise’)

Genes (18): PRPS1, RADX, RAB39B, SMIM10L2B, SLC35E4, EBP, TMX4, CNKSR2, AP1S2, EIF2S3, KREMEN1, XBP1, AFF2, NHS, PIGT, GLA, SLC9A6, RTL8C
Column: elife-70779-fig8-data2.xlsx-Raw_enrichment_results-Unnamed_3028
Caption: of the adjusted p-value of each term. See also Figure 8—source data 1 and **Figure 8—source data 2**  Enrichment results of the genes in the consensus module (colored ‘turquoise’)

Genes (18): FGF13, WFDC2, KLHL34, TBC1D25, PLCB1, OSBP2, SYAP1, PDK3, KREMEN1, IDS, RASL10A, SMIM10L2A, RNF128, TMLHE, RAI2, ARMCX1, SMIM10L2B, TSC22D3
Column: elife-70779-fig8-data2.xlsx-Raw_enrichment_results-Unnamed_3029
Caption: of the adjusted p-value of each term. See also Figure 8—source data 1 and **Figure 8—source data 2**  Enrichment results of the genes in the consensus module (colored ‘turquoise’)

Genes (18): SLC9A6, SMIM10L2A, TMEM185A, SMPX, SCML2, LANCL3, INPP5J, TBC1D8B, AP1B1, ARMCX3, ACOT8, LDOC1, RASL10A, SPRY3, RBBP7, WDR13, ACSL4, PLCB4
Column: elife-70779-fig8-data2.xlsx-Raw_enrichment_results-Unnamed_3030
Caption: of the adjusted p-value of each term. See also Figure 8—source data 1 and **Figure 8—source data 2**  Enrichment results of the genes in the consensus module (colored ‘turquoise’)

Genes (18): AP1B1, PRPS1, PCSK1N, ARMCX2, LAMP5, HSFX1, PAK3, REPS2, MBTPS2, XK, ZFY, DRG1, CDKL5, AFF2, NEFH, FGF13, ZSWIM3, SLC9A6
Column: elife-70779-fig8-data2.xlsx-Raw_enrichment_results-Unnamed_3031
Caption: of the adjusted p-value of each term. See also Figure 8—source data 1 and **Figure 8—source data 2**  Enrichment results of the genes in the consensus module (colored ‘turquoise’)

Genes (17): TRPC5, PTCHD1, PAK5, MCF2, THOC5, DYNLT3, IDS, BEX5, NEFH, NHS, CTSA, SLC35A2, RS1, FGF13, MAMLD1, TSC22D3, EIF4ENIF1
Column: elife-70779-fig8-data2.xlsx-Raw_enrichment_results-Unnamed_3032
Caption: of the adjusted p-value of each term. See also Figure 8—source data 1 and **Figure 8—source data 2**  Enrichment results of the genes in the consensus module (colored ‘turquoise’)

Genes (17): PDHA1, USP9Y, RAI2, NIPSNAP1, HTR2C, THOC5, PISD, ACSL4, ANKEF1, PIM2, TSPAN7, CD99L2, TMEM185A, LDOC1, TMSB15A, ZNF335, ACOT9
Column: elife-70779-fig8-data2.xlsx-Raw_enrichment_results-Unnamed_3033
Caption: of the adjusted p-value of each term. See also Figure 8—source data 1 and **Figure 8—source data 2**  Enrichment results of the genes in the consensus module (colored ‘turquoise’)

Genes (17): SLC12A5, ARMCX5, KLHL13, PRR14L, NF2, MAGEC3, SH3KBP1, SCML2, DDX3Y, NIPSNAP1, EIF2S3, SNAP25, OTUD5, ATP6AP2, PRRG3, RTL9, HSFX1
Column: elife-70779-fig8-data2.xlsx-Raw_enrichment_results-Unnamed_3034
Caption: of the adjusted p-value of each term. See also Figure 8—source data 1 and **Figure 8—source data 2**  Enrichment results of the genes in the consensus module (colored ‘turquoise’)

Genes (17): SLITRK4, NF2, PDK3, CDKL5, GPRASP1, MAMLD1, GABRQ, CABP7, CASK, PAK3, DEPDC5, WDR44, UTY, CDH22, KCND1, MAP7D2, BTBD3
Column: elife-70779-fig8-data2.xlsx-Raw_enrichment_results-Unnamed_3035
Caption: of the adjusted p-value of each term. See also Figure 8—source data 1 and **Figure 8—source data 2**  Enrichment results of the genes in the consensus module (colored ‘turquoise’)

Genes (16): CCDC157, CABP7, NSDHL, YWHAH, AFF2, CD99L2, EIF1AX, ISM1, TP53RK, KRABD4, TRPC5, GRIPAP1, ZCCHC12, RS1, GPRASP2, TAB3
Column: elife-70779-fig8-data2.xlsx-Raw_enrichment_results-Unnamed_3036
Caption: of the adjusted p-value of each term. See also Figure 8—source data 1 and **Figure 8—source data 2**  Enrichment results of the genes in the consensus module (colored ‘turquoise’)

Genes (16): SLC9A7, RNF215, TASP1, SULF2, HTR2C, GPRASP3, CCDC157, PGRMC1, PPEF1, PNMA3, LANCL3, PRRG3, TFE3, RFPL2, IDS, CNKSR2
Column: elife-70779-fig8-data2.xlsx-Raw_enrichment_results-Unnamed_3037
Caption: of the adjusted p-value of each term. See also Figure 8—source data 1 and **Figure 8—source data 2**  Enrichment results of the genes in the consensus module (colored ‘turquoise’)

Genes (16): CCDC120, KLHL34, GABRQ, PNMA6A, CDK16, NKRF, TMEM185A, RNF215, PDHA1, SYN3, XK, KLHL13, BEX1, KCNB1, NDUFAF5, SEC14L4
Column: elife-70779-fig8-data2.xlsx-Raw_enrichment_results-Unnamed_3038
Caption: of the adjusted p-value of each term. See also Figure 8—source data 1 and **Figure 8—source data 2**  Enrichment results of the genes in the consensus module (colored ‘turquoise’)

Genes (17): MBTPS2, WDR44, PNMA6F, TCEAL1, SEC14L6, NSDHL, LARGE1, DYNLT3, USP11, WDR45, PTGIS, MACROD2, SEC14L4, SEPTIN6, CD99L2, SH3KBP1, HSFX1
Column: elife-70779-fig8-data2.xlsx-Raw_enrichment_results-Unnamed_3039
Caption: of the adjusted p-value of each term. See also Figure 8—source data 1 and **Figure 8—source data 2**  Enrichment results of the genes in the consensus module (colored ‘turquoise’)

Genes (16): ZFP92, PRRG3, ZCCHC12, FLRT3, ZNF41, SLC35E4, SEC14L6, UPF3B, PTCHD1, PNMA3, CD99L2, TSPAN7, B4GALT5, TOM1, MAP7D2, MAGIX
Column: elife-70779-fig8-data2.xlsx-Raw_enrichment_results-Unnamed_3040
Caption: of the adjusted p-value of each term. See also Figure 8—source data 1 and **Figure 8—source data 2**  Enrichment results of the genes in the consensus module (colored ‘turquoise’)

Genes (16): OSBP2, PGRMC1, RNF113A, SPATA2, SYN1, ATP6AP2, SYP, SLC35E4, ATP2B3, ACOT9, EIF1AX, RAB9B, PCSK2, PNMA6A, GABRQ, RASD2
Column: elife-70779-fig8-data2.xlsx-Raw_enrichment_results-Unnamed_3041
Caption: of the adjusted p-value of each term. See also Figure 8—source data 1 and **Figure 8—source data 2**  Enrichment results of the genes in the consensus module (colored ‘turquoise’)

Genes (16): BFSP1, STEEP1, CASK, OSBP2, PNCK, CNKSR2, NSDHL, INPP5J, EIF2S3, PNMA6F, RBFOX2, CACNA1F, BCAS4, ZCCHC18, RHOXF1, ELK1
Column: elife-70779-fig8-data2.xlsx-Raw_enrichment_results-Unnamed_3042
Caption: of the adjusted p-value of each term. See also Figure 8—source data 1 and **Figure 8—source data 2**  Enrichment results of the genes in the consensus module (colored ‘turquoise’)

Genes (16): INPP5J, ADNP, DRG1, PPP1R3F, PWWP3B, ZNF630, PDK3, FOXRED2, ZFP92, PDZD4, PNMA3, KRABD4, NKRF, KLHL34, TMEM255A, KAT14
Column: elife-70779-fig8-data2.xlsx-Raw_enrichment_results-Unnamed_3043
Caption: of the adjusted p-value of each term. See also Figure 8—source data 1 and **Figure 8—source data 2**  Enrichment results of the genes in the consensus module (colored ‘turquoise’)

Genes (16): PNMA6A, L1CAM, USP27X, ATP2B3, EIF4ENIF1, FTSJ1, C1GALT1C1, SMPX, MOCS3, POLR3F, SEPTIN6, DRG1, CACNG2, SLC9A7, LANCL3, RADX
Column: elife-70779-fig8-data2.xlsx-Raw_enrichment_results-Unnamed_3044
Caption: of the adjusted p-value of each term. See also Figure 8—source data 1 and **Figure 8—source data 2**  Enrichment results of the genes in the consensus module (colored ‘turquoise’)

Genes (16): EIF4ENIF1, RBBP9, XK, DNASE1L1, RNF128, PTCHD1, PNMA6F, UPF3B, CLCN5, KCNG1, PVALB, GRIA3, PNCK, PORCN, PISD, CDK16
Column: elife-70779-fig8-data2.xlsx-Raw_enrichment_results-Unnamed_3045
Caption: of the adjusted p-value of each term. See also Figure 8—source data 1 and **Figure 8—source data 2**  Enrichment results of the genes in the consensus module (colored ‘turquoise’)

Genes (16): PDZD4, PISD, RNF113A, ATP6AP1, DYNLT3, ATP9A, TBC1D8B, PRR14L, ACOT9, EBP, KCTD17, DCAF12L2, NUDT10, SEC23B, ZNF41, ZFP92
Column: elife-70779-fig8-data2.xlsx-Raw_enrichment_results-Unnamed_3046
Caption: of the adjusted p-value of each term. See also Figure 8—source data 1 and **Figure 8—source data 2**  Enrichment results of the genes in the consensus module (colored ‘turquoise’)

Genes (16): TMPRSS6, TBC1D25, GDI1, L1CAM, NUDT11, TSPAN7, ATP2B3, DEPDC5, EIF2S3, SLC24A3, ZFP64, RHOXF1, SYN1, SMARCA1, PRPS1, PRR14L
Column: elife-70779-fig8-data2.xlsx-Raw_enrichment_results-Unnamed_3047
Caption: of the adjusted p-value of each term. See also Figure 8—source data 1 and **Figure 8—source data 2**  Enrichment results of the genes in the consensus module (colored ‘turquoise’)

Genes (16): DNASE1L1, ATP6AP2, TMEM255A, YWHAH, WDR13, DEPDC5, PNCK, OCRL, ELK1, SSTR3, GSPT2, NAA20, CYP24A1, UBL4A, PDK3, TSC22D3
Column: elife-70779-fig8-data2.xlsx-Raw_enrichment_results-Unnamed_3048
Caption: of the adjusted p-value of each term. See also Figure 8—source data 1 and **Figure 8—source data 2**  Enrichment results of the genes in the consensus module (colored ‘turquoise’)

Genes (16): G6PD, CRNKL1, XPNPEP2, MAGED4B, ATP6AP1, C1GALT1C1, ELFN2, RFPL2, ACSL4, DOK5, PCSK1N, LANCL3, PDZD4, YWHAH, ZNF630, CASK
Column: elife-70779-fig8-data2.xlsx-Raw_enrichment_results-Unnamed_3049
Caption: of the adjusted p-value of each term. See also Figure 8—source data 1 and **Figure 8—source data 2**  Enrichment results of the genes in the consensus module (colored ‘turquoise’)

Genes (16): SYN3, UTP14A, FTSJ1, GRIA3, L1CAM, RFPL2, CFAP61, PAK3, CBLN4, GDI1, IKBKG, FAM156A, XK, SLC35A2, PDXP, KRABD4
Column: elife-70779-fig8-data2.xlsx-Raw_enrichment_results-Unnamed_3050
Caption: of the adjusted p-value of each term. See also Figure 8—source data 1 and **Figure 8—source data 2**  Enrichment results of the genes in the consensus module (colored ‘turquoise’)

Genes (16): SYN3, PIM2, XIAP, UBL4A, PORCN, DKC1, LARGE1, DNASE1L1, SLC9A7, INSM1, ARHGAP36, TRPC5, DYNLT3, TSPYL2, GCAT, AURKA
Column: elife-70779-fig8-data2.xlsx-Raw_enrichment_results-Unnamed_3051
Caption: of the adjusted p-value of each term. See also Figure 8—source data 1 and **Figure 8—source data 2**  Enrichment results of the genes in the consensus module (colored ‘turquoise’)

Genes (16): ATP6AP1, MPP1, TOM1, OTUD5, CSTF1, STK26, CDK16, G6PD, TENM1, GALR3, LARGE1, IQSEC2, SYTL5, NAPB, HTR2C, EBP
Column: elife-70779-fig8-data2.xlsx-Raw_enrichment_results-Unnamed_3052
Caption: of the adjusted p-value of each term. See also Figure 8—source data 1 and **Figure 8—source data 2**  Enrichment results of the genes in the consensus module (colored ‘turquoise’)

Genes (16): IL13RA2, SYNDIG1, USP11, GDI1, DCAF12L2, ANKRD54, BRCC3, TOM1, ATP6AP2, HS6ST2, IKBKG, RASD2, FAM209B, KCND1, WNK3, TBC1D25
Column: elife-70779-fig8-data2.xlsx-Raw_enrichment_results-Unnamed_3053
Caption: of the adjusted p-value of each term. See also Figure 8—source data 1 and **Figure 8—source data 2**  Enrichment results of the genes in the consensus module (colored ‘turquoise’)

Genes (16): CASK, RASD2, KLHL13, SMARCA1, EIF3L, WDR13, GPC3, RBFOX2, FGD1, UBL4A, ZNF41, APMAP, GRIPAP1, MPP1, RAE1, RAB39B
Column: elife-70779-fig8-data2.xlsx-Raw_enrichment_results-Unnamed_3054
Caption: of the adjusted p-value of each term. See also Figure 8—source data 1 and **Figure 8—source data 2**  Enrichment results of the genes in the consensus module (colored ‘turquoise’)

Genes (15): BRCC3, ENTPD6, SYN1, KRABD4, PCSK1N, WDR44, G6PD, FOXRED2, PMEPA1, HPRT1, SLC16A8, OCRL, MAGED2, TFE3, TMLHE
Column: elife-70779-fig8-data2.xlsx-Raw_enrichment_results-Unnamed_3055
Caption: of the adjusted p-value of each term. See also Figure 8—source data 1 and **Figure 8—source data 2**  Enrichment results of the genes in the consensus module (colored ‘turquoise’)

Genes (15): RAB39B, TRO, ELK1, PYGB, SPRY3, XPNPEP2, CCDC120, ZCCHC12, IKBKG, BAIAP2L2, CACNG2, SLC9A7, SLC35A2, PABIR2, RAB22A
Column: elife-70779-fig8-data2.xlsx-Raw_enrichment_results-Unnamed_3056
Caption: of the adjusted p-value of each term. See also Figure 8—source data 1 and **Figure 8—source data 2**  Enrichment results of the genes in the consensus module (colored ‘turquoise’)

Genes (15): RTL8B, VAPB, PGRMC1, WDR45, ZNF630, MAGEH1, PIM2, PVALB, TMLHE, ZFY, GINS1, CDK16, DKC1, TMEM184B, UTP14A
Column: elife-70779-fig8-data2.xlsx-Raw_enrichment_results-Unnamed_3057
Caption: of the adjusted p-value of each term. See also Figure 8—source data 1 and **Figure 8—source data 2**  Enrichment results of the genes in the consensus module (colored ‘turquoise’)

Genes (14): RTL8C, SLC25A14, MAGIX, STEEP1, KCTD17, USP51, ZNF41, KCNJ4, MPP1, GNAS, FTSJ1, SPRY3, OTUD5, NANP
Column: elife-70779-fig8-data2.xlsx-Raw_enrichment_results-Unnamed_3058
Caption: of the adjusted p-value of each term. See also Figure 8—source data 1 and **Figure 8—source data 2**  Enrichment results of the genes in the consensus module (colored ‘turquoise’)

Genes (15): SYN1, ZFY, SMIM10L2B, EDN3, PORCN, ARHGAP36, BRCC3, USP9Y, SYP, KCND1, MCTS2, JOSD1, NKRF, TMPRSS6, UBQLN2
Column: elife-70779-fig8-data2.xlsx-Raw_enrichment_results-Unnamed_3059
Caption: of the adjusted p-value of each term. See also Figure 8—source data 1 and **Figure 8—source data 2**  Enrichment results of the genes in the consensus module (colored ‘turquoise’)

Paper: PMC9005191 (part 161 of 167)
